Source: Rummagene, which extracts columns of genes from supplementary tables. Genes are given as human symbols even where the study used another organism, and not in the table's order.

Genes (6): CD86, MRC1, GAPDH, IL6, IL10, SOCS1
Column: 12951_2024_3018_MOESM1_ESM.docx-2-Primer_name

Paper: PMC11702283
